Source: Rummagene, which extracts columns of genes from supplementary tables. Genes are given as human symbols even where the study used another organism, and not in the table's order.

Genes (4): HTT, PCSK5, PCSK7, PCSK9
Column: ijms-26-10670.nxml-Table_4-Component

Paper: PMC12609688
